Source: Rummagene, which extracts columns of genes from supplementary tables. Genes are given as human symbols even where the study used another organism, and not in the table's order.

Genes (16): BCDIN3D BDNF ETV5 FTO GNPDA2 KCTD15 LYPLAL1 MC4R MSRA MTCH2 NEGR1 NRXN3 SEC16B SH2B1 TFAP2B TMEM18
Column: zdb2980.nxml--BMI
Caption: with results reported in the original GWA studies, 7 of which reached statistical significance (**Table 2**)  Associations of the individual obesity susceptibility SNPs and the GPS-12 and GPS-17 with anthropometric traits in children and adolescents of the EYHS (n = 2,042)SENEGR1SEC16BLYPLAL1TMEM18ETV5GNPDA2TFAP2BMSRABDNFMTCH2BCDIN3DNRXN3SH2B1FTOMC4RKCTD15

Paper: PMC2963559
